Paper: PMC7001040
Source: Rummagene, which extracts columns of genes from supplementary tables. Genes are given as human symbols even where the study used another organism, and not in the table's order.

Column: main.nxml--Gene
Caption: were imputed in the UKB sample, of which 93 were shared across data sets (**Table 1**)  Number of Variants Imputed in ≥2 of the 26 PGG-MDD Studies and the UK Biobank SampleHLA-AHLA-BHLA-CHLA-DPAHLA-DPBHLA-DQAHLA-DQBHLA-DRBTotal HLA AllelesC4 HaplotypesSNPs
Genes (7): HLA-A, HLA-B, HLA-DPB1, HLA-DQB1, HLA-DPA1, HLA-C, HLA-DQA1
